Source: Rummagene, which extracts columns of genes from supplementary tables. Genes are given as human symbols even where the study used another organism, and not in the table's order.

Genes (8): CDKN2A, SPP1, RUNX2, YAP1, GAPDH, TERT, SIRT1, TP53
Column: SCI2019-6804036.nxml--GENE
Caption: s in a LightCycler® 480II (Roche). The primers used for RT-PCR are listed in **Table 1**  Primers for quantitative PCRTERTALPCOL1RUNX2OPNSIRT1P53P16INK4AP21Β-GALYAPGAPDH

Paper: PMC6466850
